Paper: PMC11557123
Source: Rummagene, which extracts columns of genes from supplementary tables. Genes are given as human symbols even where the study used another organism, and not in the table's order.

Column: medi-103-e40467-s001.xlsx-S1_Table-Unnamed_1
Genes (726): ACE ACHE ACP1 ACP5 ACP6 ADA2 ADAM12 ADAM19 ADAM22 ADAM23 ADAMTS13 ADGRE2 ADH4 ADH5 ADH7 ADIPOQ ADM AFM AFP AGT AHSG AKR1A1 AKR1B1 AKR1C1 AKR7A2 ALCAM ALDH3A1 ALPG ALPP AMY1A AMY2B ANG ANGPTL1 AOC1 AP1G2 APCS APMAP APOA1 APOA5 APOB APOBEC3G APOF APOH APOL1 ARFIP1 ARHGAP1 ARSB ART3 ART4 ASIP ASPH ASPN ATP1B2 AZU1 B3GALT6 B3GAT3 B3GLCT B3GNT8 B4GALT1 B4GALT2 B4GALT6 BCAN BOC BPI BPIFA2 BPIFB1 BPNT2 BST1 BTD BTNL8 C1QC C1QL1 C1QTNF3 C1QTNF5 C1RL C1orf56 C3 C4BPA C5 C7 C9 CA1 CA10 CA13 CA3 CA6 CA8 CACNA2D3 CALCOCO2 CAPG CASP3 CBLN1 CBLN4 CBR1 CBR3 CCDC126 CCL14 CCL15 CCL16 CCL18 CCL23 CCL25 CCL27 CCL3L1 CCL4 CCL4L1 CCL5 CCL8 CCN2 CCN4 CCN5 CCNH CD14 CD177 CD200R1 CD274 CD300A CD300C CD300E CD33 CD48 CD55 CD59 CD5L CD7 CD8A CDCP1 CDH11 CDNF CDON CEL CFH CFHR1 CFHR4 CFHR5 CFI CHIT1 CHL1 CHRDL2 CHST12 CHST9 CKM CLEC11A CLEC12A CLEC1B CLEC3B CLEC4C CLIC5 CLMP CLN5 CLPS CNDP1 CNP CNTFR CNTN1 CNTN2 CNTN4 CNTN5 CNTNAP2 COCH COL15A1 COL18A1 COL6A1 COLEC12 CP CPA4 CPB1 CPB2 CPM CPNE1 CPQ CPXM1 CPZ CREB3L4 CREG1 CRELD1 CRHBP CRISP2 CRISPLD2 CRLF1 CROT CRP CRTAC1 CRTAM CRYZ CSF1 CSF2RB CSGALNACT2 CST1 CST2 CST3 CST4 CST5 CST6 CST7 CTRB1 CTSB CTSC CTSD CTSF CTSH CTSS CXCL10 CXCL11 CXCL16 CXCL6 CYB5D2 CYTL1 DCBLD2 DEFA1 DEFB1 DEFB104A DKK1 DKK2 DKK3 DLK1 DLL1 DNAJC30 DNER DPEP1 DPP7 DPT DSC2 DSG2 DUT DYNLL2 EBI3 ECH1 ECM1 EDAR EFEMP1 EGF EMILIN3 ENDOU ENPP5 ENPP7 ENTPD1 ENTPD5 EPHA2 EPHB2 EPHB6 ERAP1 ERAP2 ERLEC1 ERO1B ESAM ESD EVA1C F10 F11 F13B F7 FABP1 FAH FAM151A FAM171B FAM20A FAM3B FAM3D FBLN1 FCER2 FCGR2B FCGR3B FCN1 FCN2 FCN3 FCRL1 FCRL3 FCRL4 FCRL6 FETUB FGF2 FGFBP3 FGFR3 FGL1 FKBP7 FLRT2 FLRT3 FLT4 FMOD FN1 FRZB FSTL1 FTCD FUT3 FUT5 FUT8 GAA GALNT16 GALP GDI2 GFRA1 GFRA2 GFRAL GGH GHR GKN2 GLCE GLO1 GLRX2 GLTPD2 GNLY GNMT GNPTG GNRH2 GP1BA GP5 GP6 GPC1 GPC5 GPNMB GPX7 GRAMD1C GRN GSN GSTA1 GSTM3 GSTO1 GSTP1 GZMM H6PD HAVCR2 HBZ HDGF HDHD2 HGFAC HIBCH HP HPGDS HPSE HPX HS6ST1 HSD17B14 HSP90B1 HSPB1 ICAM1 ICAM5 ICOSLG IDO1 IDUA IFI16 IFNAR1 IFNLR1 IGDCC4 IGF2R IGFBP5 IGFBP7 IGFLR1 IGLL1 IL10RB IL11RA IL12B IL12RB2 IL15RA IL16 IL17RA IL17RB IL17RD IL18 IL18R1 IL18RAP IL1R1 IL1R2 IL1RAP IL1RN IL23R IL27RA IL36R IL5RA IL6ST IL7 IL7R INPP5B ISG15 ISLR2 ITIH2 ITIH5 JAM3 KDR KIAA1549L KIAA2013 KLK10 KLK13 KLK7 KLK8 KLRB1 KNG1 KYAT3 LAG3 LAMC2 LANCL1 LBP LCT LEAP2 LECT2 LEPR LGALS2 LGALS3 LGALS3BP LGALS4 LGALS9 LGMN LHB LILRA3 LILRA4 LILRA5 LILRA6 LILRB1 LILRB2 LILRB5 LIPN LMAN2L LMNB1 LPA LRIG3 LRP11 LRP12 LRP8 LRPAP1 LRRC15 LRRC4C LRRN1 LSAMP LY9 LYVE1 MAN1A2 MAN1C1 MAN2B2 MANBA MANEA MANF MANSC1 MANSC4 MAPK13 MAPKAPK2 MATN4 MBL2 MCAM METTL24 MFAP2 MFGE8 MGAT2 MGAT4B MGP MIA MMP1 MMP10 MMP12 MMP7 MMP8 MMP9 MPO MRC2 MSMB MTHFS MTRF1L MXRA7 MYORG NAAA NAGK NAGPA NCAM1 NCAM2 NCR1 NEGR1 NELL1 NEO1 NFASC NID2 NLGN2 NMB NMRAL1 NOG NPNT NPPB NPTX1 NPTXR NPW NQO1 NQO2 NRP1 NRP2 NT5C NTM NTN1 NTN4 NTNG1 NTRK3 NUDT12 NUDT9 OAF OAS1 OBP2B OLFM1 OLFM2 ORM1 OSCAR OSMR OXT PAM PATE4 PCBD1 PCDH9 PCOLCE PCOLCE2 PCSK1 PCSK9 PCYOX1 PDCD1LG2 PDCD5 PDE5A PDGFD PDGFRB PDIA3 PDIA5 PDLIM4 PEAR1 PEBP1 PENK PF4V1 PGLYRP1 PGLYRP2 PGM1 PI3 PIANP PIGR PIP PKDCC PLA2G2A PLA2R1 PLAT PLAU PLAUR PLEKHA7 PLG PLXNA1 PLXNB2 PLXNC1 PNLIPRP2 POFUT1 POFUT3 POGLUT1 POGLUT3 POMGNT2 POSTN PPA1 PPID PPIE PPIL1 PPT1 PRCP PRDX6 PREP PROK2 PRSS22 PRSS57 PRTN3 PRXL2A PSAP PSAPL1 PSG3 PSG4 PSMB1 PTGDS PTGFRN PTGR1 PTHLH PTN PTPRU PXDN PYY PZP QDPR QPCT QPCTL QSOX1 QSOX2 RAB6B RARRES1 RARRES2 RBP4 RECQL REG1A REG3G REG4 RELT RET RETN RFESD RGMA RGMB RIDA RMDN1 RNASE1 RNASE2 RNASE3 RNASE4 RNASE6 RNPEP ROR1 RPN1 RRM2B RSPO3 RSPO4 RTN4R S100A4 S100A7 SCARF1 SCARF2 SCG3 SCUBE1 SECTM1 SELL SELP SELPLG SEMA3C SEMA3E SEMA3G SEMA4C SEMA4D SEMA5A SERPINA1 SERPINA11 SERPINA3 SERPINA4 SERPINE2 SERPINF1 SERPINF2 SFRP4 SFTPB SHANK3 SHBG SHMT1 SIGLEC12 SIGLEC14 SIGLEC6 SIGLEC7 SIGLEC9 SIRPA SIRPB1 SIRPG SLAMF7 SLITRK3 SMOC1 SMPD1 SNCA SOD3 SPARCL1 SPATA20 SPINK1 SPINK2 SPINK5 SPINK6 SPINT2 SPINT3 SPOCK2 SPOCK3 SPON1 SPON2 SRL ST3GAL1 ST3GAL6 ST6GALNAC6 SULT2A1 SVEP1 SWAP70 TAPBPL TCN1 TCN2 TEK TEPSIN TF TFF1 TGFB1 TGFBI THBS2 THBS4 THSD1 TIE1 TIMP2 TIMP3 TIMP4 TIRAP TMEM106B TMEM132A TMEM132C TMEM132D TMEM190 TNFAIP6 TNFRSF10B TNFRSF11A TNFRSF19 TNFRSF6B TPST1 TPST2 TREM1 TREM2 TREML1 TREML2 TXNDC15 TYMP TYRO3 UBASH3B UCMA UGT1A6 ULBP3 UNC5C UNC5D UROS UST UXS1 VAV1 VEGFA VEGFC VIT VSIR VWA2 VWC2 WARS1 WFDC1 WFDC5 WFIKKN1 WFIKKN2 XCL1 XXYLT1 ZG16B

Column: medi-103-e40467-s001.xlsx-S1_Table-Unnamed_11
Genes (722): ACE ACHE ACP1 ACP5 ACP6 ADA2 ADAM12 ADAM19 ADAM22 ADAM23 ADAMTS13 ADGRE2 ADH4 ADH5 ADH7 ADIPOQ ADM AFM AFP AGT AHSG AKR1A1 AKR1B1 AKR1C1 AKR7A2 ALCAM ALDH3A1 ALPG ALPP AMY1A AMY2B ANG ANGPTL1 AOC1 AP1G2 APCS APMAP APOA1 APOA5 APOB APOBEC3G APOF APOH APOL1 ARFIP1 ARHGAP1 ARSB ART3 ART4 ASIP ASPH ASPN ATP1B2 AZU1 B3GALT6 B3GAT3 B3GLCT B3GNT8 B4GALT1 B4GALT2 B4GALT6 BCAN BOC BPI BPIFA2 BPIFB1 BPNT2 BST1 BTD BTNL8 C1QC C1QL1 C1QTNF3 C1QTNF5 C1RL C1orf56 C3 C4BPA C5 C7 C9 CA1 CA10 CA13 CA3 CA6 CA8 CACNA2D3 CALCOCO2 CAPG CASP3 CBLN1 CBLN4 CBR1 CBR3 CCDC126 CCL14 CCL16 CCL18 CCL23 CCL25 CCL27 CCL3L3 CCL4 CCL5 CCL8 CCN2 CCN3 CCN4 CCN5 CCNH CD14 CD177 CD200R1 CD274 CD300A CD300C CD300E CD33 CD48 CD55 CD59 CD5L CD7 CD8A CDCP1 CDH11 CDNF CDON CEL CFH CFHR1 CFHR4 CFHR5 CFI CHIT1 CHL1 CHRDL2 CHST12 CHST9 CKM CLEC11A CLEC12A CLEC1B CLEC3B CLEC4C CLIC5 CLMP CLN5 CLPS CNDP1 CNTFR CNTN1 CNTN2 CNTN4 CNTN5 CNTNAP2 COCH COL15A1 COL18A1 COL6A1 COLEC12 CP CPA4 CPB1 CPB2 CPM CPNE1 CPQ CPXM1 CPZ CREB3L4 CREG1 CRELD1 CRHBP CRISP2 CRISPLD2 CRLF1 CROT CRP CRTAC1 CRTAM CRYZ CSF1 CSF2RB CSGALNACT2 CST1 CST2 CST3 CST4 CST5 CST6 CST7 CTRB1 CTSB CTSC CTSD CTSF CTSH CTSS CXCL10 CXCL11 CXCL16 CXCL6 CYB5D2 CYTL1 DCBLD2 DEFA1 DEFB1 DEFB104A DKK1 DKK2 DKK3 DLK1 DLL1 DNAJC30 DNER DPEP1 DPP7 DPT DSC2 DSG2 DUSP13B DUT DYNLL2 EBI3 ECH1 ECM1 EDAR EFEMP1 EGF EMILIN3 ENDOU ENPP5 ENPP7 ENTPD1 ENTPD5 EPHA2 EPHB2 ERAP1 ERAP2 ERLEC1 ERO1B ESAM ESD EVA1C F10 F11 F13B F7 FABP1 FAH FAM151A FAM171B FAM20A FAM3B FAM3D FBLN1 FCER2 FCGR2B FCGR3B FCN1 FCN2 FCN3 FCRL1 FCRL3 FCRL4 FCRL6 FETUB FGF2 FGFBP3 FGFR3 FGL1 FKBP7 FLRT2 FLRT3 FLT4 FMOD FN1 FRZB FSTL1 FTCD FUT3 FUT5 FUT8 GAA GALNT16 GALP GDI2 GFRA1 GFRA2 GFRAL GGH GHR GKN2 GLCE GLO1 GLRX2 GLTPD2 GNLY GNMT GNPTG GNRH2 GP1BA GP5 GP6 GPC1 GPC5 GPNMB GPX7 GRAMD1C GRN GSN GSTA1 GSTM3 GSTO1 GSTP1 GZMM H6PD HAVCR2 HBZ HDGF HDHD2 HGFAC HIBCH HP HPGDS HPSE HPX HS6ST1 HSD17B14 HSP90B1 HSPB1 ICAM1 ICAM5 ICOSLG IDO1 IDUA IFI16 IFNAR1 IFNLR1 IGDCC4 IGF2R IGFBP5 IGFBP7 IGFLR1 IGLL1 IL10RB IL11RA IL12B IL12RB2 IL15RA IL16 IL17RA IL17RB IL17RD IL18 IL18R1 IL18RAP IL1R1 IL1R2 IL1RAP IL1RN IL23R IL27RA IL36R IL5RA IL6ST IL7 IL7R INPP5B ISG15 ISLR2 ITIH2 ITIH5 JAM3 KDR KIAA1549L KIAA2013 KLK10 KLK13 KLK7 KLK8 KLRB1 KNG1 KYAT3 LAG3 LAMC2 LANCL1 LBP LCT LEAP2 LECT2 LEPR LGALS2 LGALS3 LGALS3BP LGALS4 LGALS9 LGMN LHB LILRA4 LILRA5 LILRA6 LILRB1 LILRB2 LILRB5 LIPN LMAN2L LMNB1 LPA LRIG3 LRP11 LRP12 LRP8 LRPAP1 LRRC15 LRRC4C LRRN1 LSAMP LY9 LYVE1 MAN1A2 MAN1C1 MAN2B2 MANBA MANEA MANSC1 MANSC4 MAPK13 MAPKAPK2 MATN4 MBL2 MCAM METTL24 MFAP2 MFGE8 MGAT2 MGAT4B MGP MIA MMP1 MMP10 MMP12 MMP7 MMP8 MMP9 MPO MRC2 MSMB MTHFS MTRF1L MXRA7 MYORG NAAA NAGK NAGPA NCAM1 NCAM2 NCR1 NEGR1 NELL1 NEO1 NFASC NID2 NLGN2 NMB NMRAL1 NOG NPNT NPPB NPTX1 NPTXR NPW NQO1 NQO2 NRP1 NRP2 NT5C NTM NTN1 NTN4 NTNG1 NTRK3 NUDT12 NUDT9 OAF OAS1 OBP2B OLFM1 OLFM2 ORM1 OSCAR OSMR OXT PAM PATE4 PCBD1 PCDH9 PCOLCE PCOLCE2 PCSK1 PCSK9 PCYOX1 PDCD1LG2 PDCD5 PDE5A PDGFD PDGFRB PDIA3 PDIA5 PDLIM4 PEAR1 PEBP1 PENK PF4V1 PGLYRP1 PGLYRP2 PGM1 PI3 PIANP PIGR PIP PKDCC PLA2G2A PLA2R1 PLAT PLAU PLAUR PLEKHA7 PLG PLXNA1 PLXNB2 PLXNC1 PNLIPRP2 POFUT1 POFUT3 POGLUT1 POGLUT3 POMGNT2 POSTN PPA1 PPID PPIE PPIL1 PPT1 PRCP PRDX6 PREP PROK2 PRSS22 PRSS57 PRTN3 PRXL2A PSAP PSAPL1 PSG3 PSG4 PSMB1 PTGDS PTGFRN PTGR1 PTHLH PTN PTPRU PXDN PYY PZP QDPR QPCT QPCTL QSOX1 QSOX2 RAB6B RARRES1 RARRES2 RBP4 RECQL REG1A REG3G REG4 RELT RET RETN RFESD RGMA RGMB RIDA RMDN1 RNASE1 RNASE2 RNASE3 RNASE4 RNASE6 RNPEP ROR1 RPN1 RRM2B RSPO3 RSPO4 RTN4R S100A4 S100A7 SCARF1 SCARF2 SCG3 SCUBE1 SECTM1 SELL SELP SELPLG SEMA3C SEMA3E SEMA3G SEMA4C SEMA4D SEMA5A SERPINA1 SERPINA11 SERPINA3 SERPINA4 SERPINE2 SERPINF1 SERPINF2 SFRP4 SFTPB SHANK3 SHBG SHMT1 SIGLEC12 SIGLEC14 SIGLEC6 SIGLEC7 SIGLEC9 SIRPA SIRPB1 SIRPG SLAMF7 SLITRK3 SMOC1 SMPD1 SNCA SOD3 SPARCL1 SPATA20 SPINK1 SPINK2 SPINK5 SPINK6 SPINT2 SPINT3 SPOCK2 SPOCK3 SPON1 SPON2 SRL ST3GAL1 ST3GAL6 ST6GALNAC6 SULT2A1 SVEP1 SWAP70 TAPBPL TCN1 TCN2 TEK TEPSIN TF TFF1 TGFB1 TGFBI THBS2 THBS4 THSD1 TIE1 TIMP2 TIMP3 TIMP4 TIRAP TMEM106B TMEM132A TMEM132C TMEM132D TMEM190 TNFAIP6 TNFRSF10B TNFRSF11A TNFRSF19 TNFRSF6B TPST1 TPST2 TREM1 TREM2 TREML1 TREML2 TXNDC15 TYMP TYRO3 UBASH3B UCMA UGT1A6 ULBP3 UNC5C UNC5D UROS UST UXS1 VAV1 VEGFA VEGFC VIT VSIR VWA2 VWC2 WARS1 WFDC1 WFDC5 WFIKKN1 WFIKKN2 XCL1 XXYLT1 ZG16B
